Paper: PMC7719760
Source: Rummagene, which extracts columns of genes from supplementary tables. Genes are given as human symbols even where the study used another organism, and not in the table's order.

Column: fcell-08-577221.nxml--Unnamed_1
Caption: sets (i.e., from each subject) with a <2% FDR are shown in Tables 3, **4**  Down-regulated proteins: unbiased proteomic screenGenesNRGNFSBPSTMN1MCM3GNL2HNRNPA0PUM3RRP9RRM1IMPDH2MCM2PCNAMKI67NOLC1NPM1NASPSRSF6VRK1PDCD11NCLPSIP1HMGN2MCM7HNRNPDLSMARCC1NOP2DDX21PIN4MCM5CD44CCDC86GEMIN5ZC2HC1ATMA7MCM4G3BP1CD99SNU13PTPRFLUC7LHEATR1LSM5KPNA2PPT1C19orf53WDR12TRA2BBMS1DBN1BCCIPUBAP2L
Genes (51): VRK1, PCNA, NASP, BCCIP, PTPRF, KPNA2, HMGN2, NPM1, GEMIN5, TMA7, HNRNPDL, MCM7, MCM2, BMS1, C19orf53, LSM5, RRM1, PPT1, NOLC1, SNU13, LUC7L, PIN4, HNRNPA0, NRGN, RRP9, CCDC86, MCM5, MKI67, DBN1, PDCD11, WDR12, G3BP1, STMN1, UBAP2L, NUCLEOLIN, MCM4, MCM3, IMPDH2, NOP2, PUM3, SRSF6, SMARCC1, PSIP1, CD44, HEATR1, FSBP, CD99, GNL2, TRA2B, ZC2HC1A, DDX21
